Source: Rummagene, which extracts columns of genes from supplementary tables. Genes are given as human symbols even where the study used another organism, and not in the table's order.

Genes (10): ANXA7, APP, CCND1, DDB2, DECR1, DNMT3A, ELOVL6, GPC1, HLA-DRA, PARP1
Column: btae189.nxml-Table_5-Gene_name

Genes (10): ATP1B1, BLVRA, CBR3, CRYZ, DDB2, DDX10, GLRX, HOXA10, MEST, PHKA1
Column: btae189_supplementary_data.docx-1-Gene_name

Paper: PMC11078772
